Paper: PMC9951407
Gene lists read by software from the paper's tables and supplementary files (Rummagene). Names were converted to human gene symbols, whatever the organism studied; row order is not kept.

Column: 12920_2023_1467_MOESM1_ESM.xls-BY1261_txt_nznd-Gene_refGene
Caption: in SALL4 gene, all other filtered variants/mutations found are available in the Additional file **1**  Additional file 1. All variants detected in the studied patient
Genes (84): ACVR2B, ALG1, ALG1L2, ASPM, BRAT1, C6, CCDC66, CD4, CDKN2A, CFTR, CHST6, CNGA3, CNNM4, CPOX, CSPG5, CTNS, CYB5R3, DCTN1, DLEC1, DLL3, DMD, DSP, DST, EML4, EPPK1, FKTN, FSCN2, GAA, GAN, GDF1, GLA, GLUL, GRIK2, HNF1B, INF2, ITGB4, KITLG, KNL1, KRT13, KRT6A, LAMA2, LAMA3, LRP2, LRTOMT, MAGI1, MAMLD1, MED25, MNX1, MOCS2, MTTP, MYO15A, NR0B2, PARP1, PCSK9, PIGO, PLCB4, PLCE1, PLEKHG4, POTEF, PTH1R, PTPN2, ROR2, RP1, RTTN, SALL4, SETX, SGCB, SLC19A2, SLC22A11, SLC36A2, SLC6A8, SLCO1B3, SMARCAL1, SNRNP200, SRCAP, TAP2, TG, TNXB, TTBK2, TTN, WEE1, XDH, XPA, ZNF469
